Paper: PMC12373273
Gene lists read by software from the paper's tables and supplementary files (Rummagene). Names were converted to human gene symbols, whatever the organism studied; row order is not kept.

Column: pcbi.1013368.s006.xlsx-Sheet1-SYMBOL
Genes (113): LRRC41 GLIS1 CD7 MAD1L1 DCAF5 FA2H PATJ SRD5A1 OSTM1 PPP2R2C AMOTL1 KCNC2 NCSTN KIF26A TRAP1 ALLC INHBA PDGFRB EXOC3L2 ROBO2 NOS1AP MEI4 SUSD3 PACRG COL5A1 GTF3C5 DNAH17 SLC28A1 KALRN FKBP3 GNB1L GALNT14 MKX ARHGEF7 DOLPP1 MLLT1 MCPH1 PTPN5 SLC26A8 SDK1 HLA-DMA GLI3 WDR25 GALNTL6 VDR HMGCLL1 KRT71 RNF220 DMRTA1 CCDC13 KBTBD11 DTX3 SH3RF3 ARHGAP44 NCOR2 COL19A1 IFT43 TOP3B NDST1 ALPK3 ACOT7 ACTR3B GLI2 GBA3 TNFAIP8 PRXL2A PTPRN2 GRID1 HAPLN3 PHLPP1 TMEM196 PRPF8 SLC2A1 GALNT17 RGS12 ASTN2 GPR156 NLGN1 ADAM12 PALM RXRA TMEM132D OR2H1 GRK5 TTYH2 NGEF AGXT DGKI ADSS1 RAD54B PLXNA4 COL4A1 CLSTN2 MRPS12 PDIA2 LIPC SOBP PACS2 MAGI2 PLPP3 CERS3 PCDH9 LRRC38 TOR1B PRELID2 ADGRB3 HS3ST3A1 MEGF6 ST8SIA5 CRYBG3 COLEC11 HIP1R MTA1

Column: pcbi.1013368.s006.xlsx-Sheet1-Gene
Genes (112): COL4A1 NCSTN PTPN5 RGS12 IFT43 DGKI MAGI2 TMEM196 GTF3C5 HAPLN3 HLA-DMA TRAP1 ACTR3B RAD54B TOR1B COL5A1 SLC2A1 MEGF6 COLEC11 FKBP3 DTX3 ADSS1 MKX KBTBD11 PATJ ST8SIA5 CD7 CROCC2 PLPP3 NLGN1 GRID1 ROBO2 INHBA SDK1 NGEF TTYH2 PHLPP1 KRT71 DCAF5 GRK5 GLI2 DMRTA1 OR2H1 MCPH1 ALLC MLLT1 FA2H RNF220 OSTM1 HMGCLL1 DNAH17 HS3ST3A1 PTPRN2 AGXT HIP1R ACOT7 SUSD3 SLC26A8 COL19A1 ADGRB3 PLXNA4 LRRC38 ASTN2 PRELID2 AMOTL1 CERS3 SH3RF3 KALRN SLC28A1 CLSTN2 TNFAIP8 MTA1 MAD1L1 GPR156 SOBP NCOR2 ARHGEF7 TOP3B PPP2R2C PDGFRB PRXL2A WDR25 DOLPP1 PDIA2 LRRC41 PALM MEI4 MRPS12 NOS1AP ARHGAP44 TMEM132D CCDC13 GNB1L PACRG GLI3 PACS2 SRD5A1 KIF26A RXRA LIPC GALNTL6 NDST1 GALNT17 KCNC2 GLIS1 GBA3 GALNT14 PCDH9 VDR ALPK3 ADAM12 PRPF8
